Gene lists read by software from the paper's tables and supplementary files (Rummagene). Names were converted to human gene symbols, whatever the organism studied; row order is not kept.

Genes (21): ACACA, ACADVL, ACOX1, ACSL1, ACSL3, CD36, CPT1A, CPT2, CRAT, CYP4A11, DGAT1, FABP4, FASN, GPAT4, HMGCR, INSIG1, LPIN1, LPIN3, LPL, SCD, SREBF1
Column: PPAR2013-684159.pdf-17-Gene

Paper: PMC3657398
